Paper: PMC9042645
Source: Rummagene, which extracts columns of genes from supplementary tables. Genes are given as human symbols even where the study used another organism, and not in the table's order.

Column: 3846010.f1.docx-1-Gene
Caption: Supplementary Figure 1: validations on our clinical specimens. (A) Validation of DEG expression between tumor and normal tissues. (B) Validation of identified metabolic genes that correlated with CD8+ T cells. Supplementary Figure 2: bar charts of TNM classification subtype proportions among different metabolic subgroup patients. (A) Pathological N stage. (B) Pathological T stage. (C) Pathological M stage. Supplementary Figure 3: establishment of prognostic model. (A-B) Identification of 5 metabolic genes by LASSO regression analysis. (C) 5 metabolic genes can individually predict the prognoses of BC patients. (D) A forest plot of hazard ratios for 5 metabolic genes. (E) Kaplan-Meier curves for the OS of patients deriving from the whole TCGA-BC cohort in low and high-risk groups. (F) ROC curves were used to assess the efficiency of the risk model for predicting 1-, 3-, and 5-year survival in the whole TCGA-BC cohort. Supplementary Figure 4: KM survival subgroup analyses of BRCA patients deriving from TCGA-BC database according to risk score model. (A) Age > 60. (B) Age ≤ 60. (C) Pathological T1+2 stage. (D) Pathological T3+4 stage. (E) Pathological N0 stage. (F) Pathological N1+2+3 stage. (G) Pathological M0 stage. (H) Early stage (stage I+II). (I) Late stage (stage III+IV). (J) Basal-like type in PAM50 classification. (K) HER-2-enriched type in PAM50 classification. (L) LumA type in PAM50 classification. (M) LumB-enriched type in PAM50 classification. (N) Normal breast-like type in PAM50 classification. Supplementary Figure 5: identification of metabolic genes in BC patients between high- and low-risk groups. (A) Metabolic DEGs between high- and low-risk groups were demonstrated by volcano map. (B) Heatmap demonstrated that metabolic DEGs between high- and low-risk groups. The upregulated DEGs were shown in red, while downregulated DEGs were shown in blue. Supplement Table 1: clinicopathological features of 50 BC patients from Henan Provincial Third People's Hospital. Supplementary Table 2: primers of genes used in this study  Click here for additional data file
Genes (13): ALDH1L1, CD8A, CEL, GAPDH, HSD17B13, IDO1, IYD, PGK1, PIK3CD, PLA2G2D, QPRT, SLC27A2, SLC2A4

Column: DM2022-3846010.nxml--Gene
Caption: confirming the reliability of the genes obtained from the above two algorithms (Figure 3(c)). **Table 1**  Detailed information of top 5 genes which were correlated with CD8+ T cellsCorrelation (R)PLA2G2DPIK3CDIDO1INPP5DPLCB2
Genes (5): IDO1, INPP5D, PIK3CD, PLA2G2D, PLCB2
